Paper: PMC12523316
Gene lists read by software from the paper's tables and supplementary files (Rummagene). Names were converted to human gene symbols, whatever the organism studied; row order is not kept.

Column: cancers-17-03156.nxml-Table_1-Proline_Enzyme
Genes (7): ALDH18A1, PRODH, PRODH2, PYCR1, PYCR2, PYCR3, UPP1

Column: cancers-17-03156.nxml-Table_2-Target_Enzyme
Genes (4): ALDH18A1, PRODH, PYCR1, PYCR3
